Gene lists read by software from the paper's tables and supplementary files (Rummagene). Names were converted to human gene symbols, whatever the organism studied; row order is not kept.

Genes (8): IER3, HSPA1B, HSPA1A, TNFRSF12A, FOXQ1, TCIM, CXCR4, ZNF165
Column: pone.0311613.s002.docx-0-Specific_for_Nordström_J_et_al

Genes (135): HAS2, TMEM238L, PER1, CLDN14, RND1, HBA1, NCOA7, ADRB2, DUSP10, CITED2, NLRP3, HSPH1, TGIF1, TSC22D1, GADD45G, HSP90AA1, DNAJA1, CGA, OSR2, OASL, PLAC8, MIDEAS, LEAP2, ADM, EDN2, HES1, ANGPTL4, NUAK2, CXCR2, IFRD1, HBA2, HSPA8, CCR2, DNAJB4, PLK2, MCL1, CGAS, IGFBP1, B3GNT5, SERPINE1, CIMAP1C, EGR3, AREG, CCN1, RIPK4, NR4A3, TAGAP, CCNL1, NOCT, CEBPD, IL6, ARL5B, PIM1, ARL4A, NEDD9, GATA6, FCN1, PMAIP1, BTBD19, CHORDC1, FGG, MMP19, RSPO3, ANXA1, EDN1, TNFRSF10D, HSP90AB1, JMJD6, SELE, MAP3K8, DUSP2, CCL8, SNAI1, TSC22D3, KLF10, FGA, CXCL1, PTX3, IER5, NR1D1, FILIP1L, LETM2, HBB, NFIL3, RGS1, PNRC1, CD69, CD83, TIPARP, VPS37B, LRG1, TCIM, ZFAND2A, CCL2, CCL20, ERRFI1, TRIB1, CXCL2, ZNF878, CXCL3, BAG3, MXD1, S100A8, DEPP1, MS4A1, PTGS2, BIRC3, RGS17, ADAMTS1, SLC20A1, TOB1, BCL6, DNAJA4, RND3, CKS2, ARID5A, GPR183, C11orf96, ADAMTS4, DNAJB1, NEURL3, PDK4, CLK1, NFKBIA, MYADM, PER2, PPP1R15B, IL1B, ITPKC, SERPINH1, GPR132, SERPINA3, ZFP36L1, TSPYL2, MT1A
Column: pone.0311613.s002.docx-0-Specific_for_Cippà_PE_et_al

Genes (60): RRAD, PPP1R15A, FOS, KLF2, SLC2A3, EMP1, BHLHE40, RGS16, ZC3H12A, IRF1, CLDN4, SOX9, KLF6, DUSP6, PLK3, IER2, DDIT3, EGR2, KLF4, WEE1, FOSB, DUSP1, HBEGF, TNFAIP3, ICAM1, LMNA, RASD1, ATF3, ELF3, SOCS3, NR4A2, CEBPB, ANKRD37, RHOB, MAFF, EGR1, BTG2, SLC25A25, GADD45B, EPHA2, RASGEF1B, JUNB, JUN, APOLD1, MYC, ZFP36, GEM, LIF, CDKN1A, NR4A1, SERTAD1, BCL3, DUSP5, CSRNP1, NR0B2, RGS2, NFKBIZ, JUND, GDF15, LDLR
Column: pone.0311613.s002.docx-0-Shared

Paper: PMC11521294
